Paper: PMC8471443
Gene lists read by software from the paper's tables and supplementary files (Rummagene). Names were converted to human gene symbols, whatever the organism studied; row order is not kept.

Column: genes-12-01318.nxml--Gene_Symbol_OMIM
Genes (5): SPART DCLK1 MAB21L1 NBEA EXOSC8
